Paper: PMC13509264
Source: Rummagene, which extracts columns of genes from supplementary tables. Genes are given as human symbols even where the study used another organism, and not in the table's order.

Column: v1.xml-Table_1-Protein_ID
Genes (10): BSN, CRYAB, DPYSL3, GFAP, MOG, POR, SNCG, SOD2, SYT7, VDAC3
